Gene lists read by software from the paper's tables and supplementary files (Rummagene). Names were converted to human gene symbols, whatever the organism studied; row order is not kept.

Genes (8): C12orf57 C2 C3 C4A C5 C6 C7 C9
Column: 41598_2025_Article_22301.nxml-Table_3-Unnamed_7

Paper: PMC12583675
